Paper: PMC12549817 (part 1 of 2)
Gene lists read by software from the paper's tables and supplementary files (Rummagene). Names were converted to human gene symbols, whatever the organism studied; row order is not kept.

Column: 41467_2025_64447_MOESM1_ESM.pdf-11-MKI67
Genes (5): MCM2, KLRD1, GNLY, CD8B, CD8A

Column: 41467_2025_64447_MOESM1_ESM.pdf-12-PLVAP; 41467_2025_64447_MOESM1_ESM.pdf-12-PLVAP_1
Genes (12): DCN, MYH11, TAGLN, INHBB, VWF, GATA3, RSPO3, CD248, CSPG4, CHRDL1, LUM, ACKR1

Column: 41467_2025_64447_MOESM1_ESM.pdf-16-FOXM1
Genes (39): NAT8, PRR11, LOX, CENPF, TPX2, SLC25A37, APOM, SOCS3, UBE2S, GPX3, NPR3, BIRC5, C1R, APOL1, IER2, MT1X, ACSM2A, TOP2A, IGFBP3, PLAAT4, PFN1, GBP4, GSTA1, VMP1, ACTB, PLOD2, HSPA1A, BHMT, CP, BIRC3, EGR1, GSTA2, FOSB, HSPA1B, TPM4, SLC5A12, CD74, TGFBI, FOS

Column: 41467_2025_64447_MOESM1_ESM.pdf-21-UMAP1
Genes (5): RERGL, RGCC, RRAD, TAGLN, MYH11

Column: 41467_2025_64447_MOESM1_ESM.pdf-21-UMAP1_1
Genes (6): IL33R, AQP1, GATA3, CHRDL1, MYH11, ITGA8

Column: 41467_2025_64447_MOESM1_ESM.pdf-22-Unnamed_0
Genes (17): RRAD, CENPF, RERGL, PDLIM5, TK1, S100A4, TOP2A, NTRK3, MKI67, NTRK2, ACTG2, ACTA2, RGCC, ASPM, CSRP1, TAGLN, IFI44L

Column: 41467_2025_64447_MOESM1_ESM.pdf-22-GATA3
Genes (14): GBP4, RRAD, AQP1, S100A4, PDLIM5, ACTA2, ACTG2, CENPF, CSRP1, IL33R, STAT1, ITGA8, IFIT3, IFI44L

Column: 41467_2025_64447_MOESM1_ESM.pdf-150-Pseudotime
Genes (12): THBS2, AGT, LTBP1, CD248, COL14A1, MGP, FAP, MCAM, CYGB, ARL4C, IGFBP5, CSPG4

Column: 41467_2025_64447_MOESM1_ESM.pdf-150-Pseudotime_1
Genes (11): THBS2, LTBP1, LRRC17, AGT, CD248, MCAM, CSPG4, IGFBP5, CYGB, COL14A1, FAP

Column: 41467_2025_64447_MOESM1_ESM.pdf-150-Unnamed_5
Genes (14): RRAD, MYH11, RERGL, RGS5, NTRK2, TAGLN, TMSB4X, NTRK3, SUCNR1, ITM2C, S100A4, ACTA2, RGCC, ACTG2

Column: 41467_2025_64447_MOESM4_ESM.xlsx-All_DEGs-Unnamed_6
Genes (381): RGS13, RPS8, APOE, MMRN2, ALDH6A1, CAPG, SIRPG, GZMH, PLN, ADGRL4, PLAT, PLPP1, COL6A1, GNLY, C7, RPS27, CAV1, PDZK1IP1, TM4SF1, COL15A1, CCL5, BHMT, IFITM2, FCER1A, PDK4, ERRFI1, HLA-DPB1, MNDA, CSF1R, HPGDS, MGP, IGFBP5, MT1F, EOMES, TIGIT, RHEX, LHFPL6, NR2F2, CENPF, CD1E, CTSB, EFEMP1, KLF4, CALD1, CD163, MYH11, HDC, FN1, C1R, C1S, MS4A4A, SPP1, CST7, EGLN3, RPS3, MS4A2, HPGD, INHBB, SPOCK2, TAGLN, S100A8, SOST, C1orf162, TIMP1, PRELP, MYLK, ACKR1, CTSW, COL4A1, MMRN1, FCER1G, PIK3IP1, IER5, ITGA8, TGFBR2, CPA3, FCMR, HLA-DRA, COL18A1, ACTA2, GATA2, GZMA, NTN4, RNASE6, KCTD12, PIM2, MPZL2, NHERF2, COL1A1, SPARC, S1PR3, ABI3BP, SMIM24, AIF1L, G0S2, TM4SF18, MS4A1, SLC25A37, PLOD2, C5AR1, NPC2, CXCL14, ZFP36L2, NRGN, FKBP1A, NOTCH3, CTSS, S100A9, PLVAP, CD109, IKZF2, SELENOP, UGP2, PODXL, EFHD2, RGS5, F8, RNASE1, PEBP1, BIRC3, TMEM88, FGFBP2, VCAN, NAMPT, TOP2A, CHRDL1, TMEM176A, PLPP3, LILRB2, RPLP2, PTGS2, TIMP3, CXCL8, GSN, IL7R, DIPK2B, CD1C, INSR, SOD3, ADAMTS1, PRF1, HLA-DQB1, GZMK, ALDOB, DNASE1L3, CD52, C11orf96, TPSB2, CST3, HLA-DPA1, HLA-DQA1, FCN3, CP, MT1G, IL32, SPRY1, POSTN, CRIP2, SLCO2B1, TUBB, MBP, CD24, RPL39, GPX3, RUNX3, CTLA4, A2M, PALMD, TINAGL1, THY1, SLIT3, MKI67, TGM2, KLRD1, CXCR2, PRDX4, HSPG2, KIT, CYGB, VWF, SEC11C, COL5A2, POU2AF1, RRM2, NDRG1, LST1, FGR, FPR1, CD40LG, HLA-DRB1, C3, RAMP3, APP, TPX2, CD4, DCN, CCDC80, SMIM14, AKAP12, H4C3, FBLN5, GBP5, SERPINA1, FCN1, GZMB, TBX21, STC1, BGN, CRYAB, PECAM1, COL1A2, CYB5A, SSR4, BHMT2, TNFAIP3, MZB1, EDNRB, SELL, FCGR3B, MAP1B, GATM, CD3E, SMC2, IKZF3, COL4A2, RPL34, ESM1, TBC1D4, GPM6A, HERPUD1, CD69, ASPM, ITM2A, ENG, AREG, GPX1, MAFB, TREM1, TUBA1B, TPSAB1, CD8A, PTPRB, NNMT, NAT8, FRZB, H2AZ1, IL33R, BANK1, CCL4, EPAS1, ARL15, AQP1, PSAP, COXFA4L2, MCAM, DEPP1, SLC18A2, NKG7, RPS12, HMGB2, STMN1, CD59, CLEC4E, NCOR2, JCHAIN, COL6A3, TMPO, AGTR1, IGFBP3, CD96, CSF3R, TSC22D1, HLA-DQA2, PLAC8, CD37, CCDC3, CD34, CAVIN2, RALGPS2, RPS18, RPS29, FOXP3, DSTN, C1QB, ASS1, RGCC, CPE, MXD1, VWA5A, HMGN2, CLSPN, LMO4, SEMA3G, TYROBP, CLDN5, BASP1, FCGR2B, LYST, ENPP2, ATP1B1, CD14, ITGA6, IGFBP4, SERPINE2, AIF1, XBP1, CA12, APOC1, PDGFRA, FBLN2, EFNB2, CAVIN1, SIGLEC6, EHD3, COL6A2, CYBB, EMCN, PBXIP1, CD36, UGT2B7, CD3D, KDR, CD3G, TYMS, CD8B, SAT1, HILPDA, CPM, MS4A6A, CCL4L2, MPEG1, C1QC, EGFR, MS4A7, SLC7A8, PLEK, SYNPO2, PYHIN1, ADGRF5, CLU, LTB, CLEC10A, AK4, TPSD1, PCNA, CD74, MMP2, COL3A1, RPL32, RPS23, BTG1, POU2F2, FLT1, EEF1B2, SMC4, SLC6A6, CYP1B1, DERL3, CCN2, CD247, MYL9, C1QA, ANGPT2, CD79A, ARL4C, TMEM176B, IRF8, RAMP2, CCNA2, IGFBP7, VEGFA, SLC14A1, FCGR3A, OLFML2A, HSP90B1, CD2, CEACAM1, FAM107A, LYZ, SPARCL1, CRHBP

Column: 41467_2025_64447_MOESM9_ESM.xlsx-All_DEGs-Unnamed_6
Genes (189): ITGA8, STEAP4, ZFP36, TYMS, ADH1B, COL6A1, GBP2, KLF2, GADD45B, CXCL12, COL6A2, SFRP2, FZD1, MX1, SERPINE1, C1S, GATA3, CCN1, SPARC, WARS1, NR4A1, DCN, COL1A2, LPL, TMSB4X, NTRK3, LMOD1, TAP1, COL3A1, ISG15, IFIT3, BCAM, CYP1B1, CYGB, PRR11, IFI44L, SYNPO2, COL4A2, CSRP1, COL15A1, HMGB2, CTSC, APOL1, SC5D, PPP1R12B, EMCN, H2AZ1, RGS5, PDLIM5, CD36, TIMP1, GBP4, GBP1, IFI27, IRF1, TAGLN, PRELP, MYH11, AQP1, ISLR, TPM1, COL4A1, STK17B, APOLD1, GPRIN3, PLXDC1, ACAN, PLXDC2, FXYD6, PIEZO2, FN1, SDC2, COL14A1, ECRG4, FBLN5, ACTG2, SMC4, CCN2, ARL4C, AGT, COL6A3, CCDC80, COL5A1, IL33, S100A4, LUM, TUBA1B, PARP14, NRGN, XAF1, PLN, ABCC9, TGFB3, TPX2, CYSLTR2, PCNA, COL5A2, HGF, IFIT2, CXCL14, POSTN, COL8A1, RGS2, PDGFRA, NRARP, RGCC, ADAMTS5, SELENBP1, IL33R, ENAH, LAMA4, CD248, LGALS1, COL1A1, SUCNR1, IER2, DSTN, SYNE1, IGFBP5, ITM2C, GPC3, C1R, NTRK2, EFEMP1, SPOCK1, MARCKSL1, TUBB, SFRP1, JUN, NR2F1, SLC38A2, CASQ2, SERPINF1, IGF1, CLU, FMO2, C7, APOL6, OAS3, EMP1, EPB41L1, MCM4, CHRDL1, MOXD1, HOPX, LMO7, AGTR1, MYL9, FOSB, CFD, TOP2A, ACTA2, TNFRSF21, ASPM, IFI6, PCOLCE, EGR1, TM4SF1, C3, CFH, FOS, VCAN, SFRP4, TK1, STMN1, APOD, STAT1, PXDN, CAVIN1, MMP11, MMP2, CXCL9, RERGL, CENPF, CENPE, THY1, CA12, PTTG1, MKI67, RRAD, FBLN1, BTG2, THBS2, GJA5, SULF1, HMGN2, PLA2G2A, SPARCL1, MFAP4

Column: 41467_2025_64447_MOESM11_ESM.xlsx-All_DEGs-Supplementary_Data_9_Regulon_genes_of_CREB3L1_and_MEF2C_in_mesenchymal_cells_based_on_SCENIC_analysis_related_to_Figure_4
Genes (1655): ATP8B1, EEF1A1, RPL23A, COL3A1, SEC22B, DENND5A, SPARC, MGAT3, RAB27A, DIMT1, DNAJC3, COPG1, ARHGAP20, COBLL1, ITIH3, LOXL2, KLHDC10, CCSER2, SLC24A3, AHCTF1, ENTPD4, TMEM9, IFT81, SYT2, HRC, CRIP2, TMEM258, ZMAT3, FMO1, MAPRE2, GGT5, KDELR3, GCFC2, COL15A1, RPL41, SUN1, F2R, ACSS1, UGCG, COL16A1, MTCH1, FIS1, C2orf42, RPLP1, HEATR9, ADARB1, PDE1B, PARVA, PABPC4, PLCE1, RPS21, METTL23, PCSK6, RASSF2, KCMF1, FUT8, PPP1R14B, NR2C1, YIPF3, CEP15, B3GALNT1, UBLCP1, POFUT2, RNASE4, PTPRM, NUDT9, RAB2A, COL18A1, PREB, ESYT2, RAPGEF2, COL8A2, NCKAP5, NRXN3, SLC17A9, SLC40A1, SORT1, DPH6, PTK7, PFKP, GNPDA1, ADAMTS12, URM1, SLC14A1, ERRFI1, UNC5B, DAB2, SERPINF1, DRAM2, LIMS1, ESAM, SEC61G, TLE1, FAXDC2, SLC44A1, GALNS, CAPG, ZNF365, HOXC8, STIM2, BAZ2B, KIAA0040, BNIP3L, GSK3B, FRZB, SERP1, TMEM74B, IRF2BP2, LCLAT1, SMAP2, PELI2, MORF4L1, UBE4A, BMAL2, SOCS1, NFE2L2, PPP2R5A, MOB1B, RPS29, GNPTG, OR51E2, AP2B1, FKBP9, KCTD15, NUMB, SULF2, HSPB6, SAR1A, HOXC10, AAK1, HPS4, UBE2H, SMCO2, TOMM7, ARMCX3, KTN1, FGR, BACE1, MFAP4, FBXO38, ARL2, PIK3CD, CHD3, CERCAM, YIF1A, COL5A1, CORO1C, CCDC92, EHD2, CNTN4, RPL13A, OS9, CLN6, CTDSP2, MLLT1, RCSD1, FAM168A, HAGH, RUNX2, AP2A1, BIRC3, CCDC6, PLN, RTN1, ZC3H12A, SCUBE3, DIO2, MTDH, FHL3, GOLGA5, VPS45, CCNL1, MEPCE, CAV2, TEX261, SSR4, FGD4, LCOR, SEC24D, MIEF2, EDNRA, AP1M1, ACBD5, PRRC1, P2RY14, PLK2, ANK2, B3GNT2, PNCK, SYNPO, MKX, UCHL1, TAF5, FADS2, CIMAP1B, P3H3, ANGEL1, GEM, NEK7, RRBP1, ZNF423, CBL, KLHL42, CXCL12, PNPLA8, NUDT14, CSRP2, ABCA1, HM13, HTR1F, PRR5, INF2, TIAL1, PINK1, RHOBTB3, MSANTD3, P4HB, CDH6, CDKN2B, DVL1, STAU1, DAG1, CHIC2, REV3L, SEC23A, LRRTM3, GDI2, CHLSN, ST6GAL2, CAMKK2, CSK, TRPC4, EXT1, UBR5, ZDHHC8, DCTD, DUSP4, ERLEC1, TSPAN9, ITGA11, NDRG1, SNRPD2, NFIC, NFIX, RNASET2, KCND1, TBC1D7, CALCRL, TDRD7, ZNF70, TRPC6, MICU3, RBPMS2, CUEDC2, GLIS2, ANKS1B, LPCAT4, ANO6, INPP5B, GDF11, DYRK3, CALU, CDC42EP3, ENC1, MCL1, C19orf53, UTRN, TMEM130, PARD3, PIK3C3, GNS, ELMO2, HEY1, PRDX6, BRI3, FHL5, SLC35F1, TBL2, SH3PXD2B, SH3BP5L, SPTLC1, HCLS1, SGK1, VKORC1L1, RDX, FBXO8, ASAH1, NOSTRIN, CLK3, HSD11B1, EEF1B2, CAPN1, RPL5, CREB3L1, BASP1, HECTD4, SLC45A4, LCA5, RAB3B, RASD2, TMEM184B, CMBL, LIPA, TMED10, FNIP2, PITRM1, MLPH, RPS6KA3, ME1, ANKMY2, NFS1, RCN1, KIF5B, NPLOC4, PTPRK, ARL5A, ANGPTL4, ISLR, HSDL2, SSPN, MBNL2, RPN1, FOXP1, TPM3, TCTN2, LEMD2, PCNX2, PPP1R12A, NAALADL1, MYL6, LRRC59, PURB, CD320, ARHGEF17, PDE10A, ARF4, CLIC4, ZMYND11, AKT2, PRSS35, ATF7, TXNDC11, NUP188, EPN2, DNAAF10, SERPINA1, CAND2, CTSF, MAPK8IP1, FOXD2, NCS1, AK4, HERPUD1, SGMS1, ALDOC, RAB1A, PRKACB, ID4, LRP1, ZNF445, VMP1, DOK5, TPST2, CLEC11A, LYPLA2, PODXL, HDLBP, KCTD7, YKT6, GNB4, CHST15, WSB2, CALD1, NOTCH1, CHPF, TNFAIP3, OMD, MARVELD1, RNF146, AGRN, TPSB2, FLOT1, FOXS1, ITM2B, NOTCH3, LTBR, SUFU, HYCC1, DLG3, NDEL1, PTGIS, PRKG1, PLEKHH3, OSTC, SCAND1, MPRIP, MAPK3, TRAM1, ADGRA2, ZNF618, LTBP2, ANXA4, NEXN, GAREM1, LNPEP, UQCRC2, RPP25, FAM110B, VCAN, FLNA, EIF4G3, TOR1AIP1, FGF7, FAM193A, EPDR1, TENM4, GPATCH2L, CACNB2, BTBD3, GADD45A, MCCC1, TEFM, PLD1, RPS2, PPRC1, GMFB, RAP1B, ZNG1A, MCAM, CHST3, PLIN3, ARF1, TPT1, KLF6, SND1, HSPG2, LCMT1, GSE1, PTMS, OCLN, WSB1, TCEAL1, SH3PXD2A, STMN2, GPR107, PPP1R3B, ZMYM3, PBXIP1, FBXO33, TMSB10, ALDH3A2, PDE4B, TMEM54, KLF5, PCDH1, GPX1, TMX4, PHF6, MMACHC, JAM3, TMED3, TAF7, MAPK9, RIOK2, MYH11, RGS2, DISP1, OSCP1, PAQR7, EIF3H, DENND2A, PLXNA3, LOX, SH3GL1, PCNX4, HEBP2, VDR, CAMTA2, DIDO1, EEF1D, SESTD1, MYO15A, SDC3, PHLDB2, RHOC, TMEM43, PRKCI, CYSLTR2, RAB30, DPCD, ABCA9, SLC12A2, PFN2, SERF2, SALL2, YBX2, ST3GAL4, FGB, BICC1, ADAM12, SEC16A, PPP1R13L, C1R, EVC2, OSBPL8, CHERP, CETN3, SFXN2, CCDC88C, SCAMP4, CYB5R3, UMPS, CSGALNACT2, ITGB5, MRPS18A, OR51E1, UQCC1, JARID2, DUSP6, CARNMT1, CUL4B, DERL1, TPM4, TSPAN3, TNFAIP1, BAZ2A, PNPLA6, CCNG1, GFRA2, PDLIM1, FGL2, LATS2, DBN1, ADRB2, SWI5, KCNK15, OXR1, HOOK2, RCN3, OSBPL11, AEBP1, COPB2, PRDX4, TTC3, CD59, IGF1, ATP13A3, RAMP2, PMVK, CCNG2, MYPOP, RPS9, PACS2, PAFAH2, MICAL2, ASRGL1, C1orf198, CTHRC1, FAP, KIF26B, ACVR2B, ZBTB8A, CSRNP3, GREB1, KDM5A, ZDHHC7, AKAP13, TMEM109, PDLIM3, LIPG, LYSMD2, CARF, HEXB, ATP6V1B2, NOL8, AKAP12, TCEAL4, SMAP1, IL34, STARD3NL, S100A8, MATN3, PACSIN2, PRICKLE1, TSPO, CSPG4, PLCG1, MAGI1, ASPH, FPR3, CTTN, C3orf70, MYOZ3, NUP155, LAMP1, RPS8, SIPA1L2, UBA7, LINGO1, SEC24C, ACOT7, SNX21, ETS1, FSTL1, SMTN, OAZ2, GOT1, LIG3, CKAP4, PTPN18, TRIL, DACT1, RPS12, GOLGB1, LDAF1, NAV1, CFAP97, TPSAB1, PPP2R5E, FKBP8, CCDC74A, INPPL1, COL6A2, PGM3, BRSK1, RPL10, ZRANB2, ZNF93, PAM, ANK1, SLC1A5, ENPEP, GABARAPL2, NFYC, TAB2, DNAJC1, NPM3, ASPA, GPCPD1, ZBTB11, VGLL3, JAG1, SPTBN1, ANKRD50, SIX1, AHR, LRRC8B, SERPINH1, CCND1, B3GALT6, ZFP36L2, NFKBIL1, EXTL3, IL17RD, MYLK, SLC30A5, BACH2, CCDC3, SYNM, HCFC1R1, RHBDD1, FNDC1, TSPAN13, RRAGC, PAFAH1B2, COX10, ITGBL1, C1RL, EBF1, PRSS23, IGBP1, MARCKS, MGAT5B, GTF3A, CST3, PRNP, PALLD, NKD2, RAI14, RASGRF1, RPL32, CAPN5, PRRX1, APCDD1L, KCNK2, YPEL2, UFSP2, POLR3D, ZFHX3, TMEM51, TEAD1, CEP85L, ORAI2, THOC7, ATP2B4, TRPS1, PEG10, LMCD1, APP, ACTG1, MRPL54, ZNF641, NUCB2, PLD3, SAE1, ARHGEF12, PTPN23, ZBED5, NCOR2, PAPSS1, MYO18A, FBXO3, GXYLT2, BACE2, TNS1, KIAA1217, CES1, TAOK2, ARL4C, CTSD, CDH13, SMAD7, ATF4, DGKH, FAM171A1, HAPLN1, PLEKHM2, TRAF1, ITSN2, MAF, PUSL1, GEMIN5, RCAN1, WIPF3, HEATR5A, SSR1, UBA52, HIC1, SSBP2, NFKBIZ, SIRAL2, TGFBRAP1, SNAI2, LHFPL2, FN1, NMNAT1, SGTB, UBXN4, SLC35D1, PLXNB2, POPDC2, SEC62, RPL7, MCTP1, FCF1, CDH3, ITPRIPL2, OXTR, KCNH2, SEC31A, SERPINE2, MORF4L2, PKIG, ZNF652, CLDN12, OAZ1, COX17, MBNL1, TMEM214, GATA6, SLC39A9, CPED1, UHRF2, TPM2, COL8A1, MPV17, BAIAP2, SH3GLB2, MRGBP, SGCE, CIB1, NBPF12, RHOD, NAP1L3, TBL1XR1, GOLGA4, EMILIN2, RCOR1, ANAPC5, FOXJ2, RANBP10, AHNAK, SDF4, AMZ2, MGP, MED28, TNPO2, KCNA5, VKORC1, IQGAP2, DNAJC10, SENP3, PTK2, ZC3H7A, ARHGEF6, TBC1D14, RAB7A, PAWR, PDXK, EIF4B, TRIM8, FHL2, RPS13, EMILIN1, OST4, WLS, SVBP, TRPC4AP, ENO1, TFAP2B, KLHDC8B, B4GALT2, ABHD16A, MMP28, SOX9, NXF1, ZER1, SNX2, CD55, EPB41L1, HAS2, TEX2, DLC1, CXCR4, IL1R1, PTPRF, LRRN1, CD63, ADRA1B, FOXO3, NRBP1, LRRC37B, CA9, RUNX1, BCL7A, RPL10A, FKBP7, ABL2, FAM50A, SLC8A1, TOR2A, ITGA1, IL7, MSMP, ANO9, NCKAP5L, DESI2, AGPAT2, FAM81A, ELF4, COXFA4, JAK2, MITF, HMCN1, TMEM229B, GRM4, RNMT, LAMA5, KCNAB1, ADCY6, PLTP, SFRP4, GOLIM4, FXYD5, ATP6V0E1, RPL35A, FXYD6, SLC30A1, DMD, MGAT1, PRELP, SSH2, MRAP2, PELP1, UFM1, ANKRD40, UBAC2, ASH2L, FYRD1, GABARAPL1, MXRA7, DPAGT1, RLIM, CAPN2, GLT8D2, PLAGL1, MEF2C, OSMR, CAST, SOAT1, SLC9D1, TNFSF15, VEGFC, CDC42EP5, TMEM167B, ACAP2, GPR176, NFYB, PSMD2, RASSF3, SHC1, RCAN2, LOXL1, CCDC9, KDM4A, MAP1LC3B, DUSP1, ARFGAP1, KDELR1, TRMT61A, NTPCR, FRMD3, MRPS14, XPOT, POSTN, KANK2, RWDD1, CPXM1, BRPF3, RPS28, SLC7A1, FMNL2, HOXB2, CHID1, DNAH8, TMED2, BGN, HTATSF1, SATB2, SLC43A1, RPL31, BAK1, SAYSD1, SLC41A2, USP28, ABLIM3, SRPRA, TMEM87A, PDE4DIP, CNN2, KITLG, PAK1, AKT3, SYNC, GMPPB, CDC14B, MEST, YIPF7, TMEM11, POLR3A, PIK3R3, AMOTL1, NME1, TGFBR1, PDCD4, MFHAS1, TCEA3, SIRPA, FLNC, MAST4, CTIF, TFG, ORAI1, GLCE, GLT8D1, PPHLN1, NDST1, PEPD, ALDH1A1, ITGA2, TRNT1, UROD, PIEZO1, WIPI1, SMCO4, RPL39, PLEKHH2, COL14A1, TMEM240, GLG1, ERLIN1, IDUA, ZNF668, DDX46, RCC1, CPE, ALG10, CNOT8, SVIL, TSPAN14, C1QTNF1, PTP4A2, EML1, BMI1, FAIM2, DPYSL3, ZMIZ1, JMJD6, KLF16, STK17B, TCEAL9, MGRN1, MEX3B, ITGA3, TTC39B, COL1A2, NLGN2, CUEDC1, SNRK, KDELR2, ATP8B2, LRP5, RPL30, ARHGAP6, ARHGAP21, PURA, DNAJB4, RACK1, ANKRD34A, SURF4, RAD51D, CSTB, LAMTOR4, SEMA5B, ACTN1, RAB7B, SMG7, ARHGAP17, UBE2QL1, PXDC1, FGF13, ZNF317, P3H1, CAMK1, ARHGAP5, SLC4A7, N4BP2, DAB2IP, MICU1, DAP, LFNG, NPM1, DYRK2, MTHFD1L, RPL27A, ADAMTS2, PDZD2, H6PD, GPR137B, KIT, ZNF595, RHBDF2, SUCNR1, FDFT1, MFAP3L, MCFD2, WDCP, STAU2, RPS4X, DHRS1, CLN5, SERPINI1, WWC3, CALB1, PRRC2C, PDGFB, EPAS1, SMIM10, REEP4, ARK2C, SPON2, VGLL4, SSH1, ARL1, SFXN1, STK26, MDFIC, TNFRSF1A, GLS, GKAP1, ARHGEF9, SYTL4, PRR16, RAB29, SACS, ATP6V0B, TLK1, LPAR6, DHRS3, PDE3A, NGF, RIMOC1, CASP4, FAM20B, ASXL2, SYNDIG1, PARN, NBPF11, RPE, NPTN, NPIPB15, MAP4K3, FKBP11, FHL1, TUBB, ADAMTS9, TRIQK, COL1A1, P4HA1, BCKDK, ZBTB47, FAM107B, ZSWIM6, TBC1D8B, EEF2, RPL6, MOSPD1, PBX3, SERPINE1, GNG12, ZNF644, FAM3C, HDAC7, GNPNAT1, BCAP31, FBXO42, ADAMTS1, RTN4, B3GNT9, YIPF2, AGA, RGS7BP, ZBTB41, ANAPC7, BCAT1, CAPZB, MALSU1, NRIP2, VASN, NCOA4, TGM2, SPRY4, GLCCI1, SLC19A2, RPS18, HOXB3, CACYBP, UXT, PLCL1, EIF1B, ZNF462, TMED9, PRAF2, TBX2, FAM114A1, ZBTB4, FYN, GPRC5C, NFIA, CCND2, HSD17B11, ZDHHC9, IRGQ, CLCNKB, AP3S1, ZDHHC1, TMEM39A, SUB1, SMAD6, VOPP1, TENM3, KIF2A, CNN3, ZNF84, NEURL1B, AKR1A1, MSRB3, ADGRL2, CSDE1, KCNMB1, SIPA1L1, P4HA3, CMKLR1, NTM, TTC28, SLC2A10, YIPF5, NAGLU, IGF1R, MFN2, TMC6, SYTL2, ADAP1, SLITRK5, TTYH2, IMPDH1, FAHD2A, DOK6, AP1B1, SLC6A1, NR1D2, SLC7A11, MRPL27, FTL, SULF1, MXD1, ALDH1L2, CNKSR2, LIMA1, BRINP1, PTPDC1, ITGA4, PKDCC, LIX1, LBH, HMGCL, GTF3C1, ANKRD1, CBLN4, SH2B3, CSNK2A1, TPCN1, FRAS1, NID1, MDN1, C12orf75, SLC35F2, OSBPL3, ZNF655, BNC2, ETAA1, MAP3K7CL, ROCK1, HNRNPA1L2, CTSA, RPS20, RFK, MARK1, SMARCAL1, OAT, PPP3CA, PPIB, MED12L, TBXA2R, PPP1R12B, SQSTM1, LRRC17, UHRF1, SCAMP2, BMP8A, PDZRN3, PLEKHM1, ERCC6, TRIOBP, HSPA12A, RGS3, TRIB1, RPLP0, PHACTR2, LDB2, TIMP1, TRIB2, ARHGDIB, PCOLCE, PLOD1, AGTRAP, GPR4, PAPSS2, UBC, APPL2, SESN3, WWP2, ADGRL1, ADCY3, HSD11B2, LRIG1, TIGAR, SCN4B, SLAIN1, INHBA, PPARG, ARPC1B, VPS54, SEC61A1, SFMBT1, FKBP10, STEAP2, CXCR2, WEE1, SPRY1, PDGFA, FBN1, VMA21, ANXA5, FSCN1, SNTB2, EIF3A, HTR2A, SGMS2, TNIP1, HDAC5, RPL3, SORBS1, KCTD9, FNDC4, THBS2, VANGL1, ARSA, EGLN3, COG3, RORA, MSL2, TPM1, PPIC, TNFRSF14, SLC7A7, ARHGEF2, CYTH3, TTBK2, DSP, FAM177A1, PLEKHA1, YTHDC1, CD93, NUDC, COG6, AOC3, NEB, EPHA3, SHMT2, LY96, CDR2, B4GALT1, LGR4, GK, GABRG3, NNT, TMCC3, MLX, LTBP3, PDHB, CFDP1, CPT1A, SLC6A9, TMEM119, MAGED1, FKBP14, HERC1, FSTL3, THBS1, MRAS, CDK12, RASL10B, MAP4K4, TTI2, PCDH7, FLCN, NRP2, ARHGAP1, ETV6, IMPDH2, JDP2, CAMK2N1, LDHA, RPL37A, OPTN, ASAP2, TSC22D2, TSPAN6, FBXO17, GNAQ, SLC39A7, MBP, ARHGAP26, FGA, SEMA6D, LTA4H, DAAM1, DAD1, PXN, TMEM255A, FILIP1, COPZ2, HEY2, SLCO1C1, AK1, PIP5K1C, MAMLD1, COLEC12, MYH10, THOC2, TM9SF3, PEAK1, RPL38, ZEB2, FZD7, RPLP2, DDAH1, GPX8, S100A11, EMP1, PHC2, STRN, HEBP1, COL5A2, CDK4, PODN, IGFBP2, MCC, EFHD2, ENO2, FMOD, SCN7A, SH3BGRL3, EEIG1, ERCC6L2, TVP23B, SPATS2L, CCNI, BCL2, ANPEP, USP14, SDF2L1, RPL34, MLXIP, PRKCSH, PFKL, ERGIC1, ATP8A1, PANX1, EGR1, DEPTOR, REXO2, RAB11FIP5, JMY, USP22, STT3A, MEGF6, MCRIP1, COL12A1, CELF2, UBXN6, FAM180A, DHRS7B, LAMB1, EDIL3, NEMP2, SEMA6B, RPS27A, COPA, BSG, DPT, PLAC9, MAEA, SLC41A3, CNOT12, ZNF503, SKAP2, FBLN2, TBC1D22A, MFGE8, ZNF32, FRK, COL11A1, UBL3, RPS11, CAV1, PTDSS2, GARIN2, PELI1, LGALSL, ERGIC3, RPS27, TM4SF1, SOD3, KLHL28, SMIM20, NLRC5, TRAM2, PGBD5, RPS24, LAPTM4A, TIA1, GJA1, PLPP1, THAP8, UBE3D, ZFAT, SYT7, GRIN2D, TC2N, FAS, LSAMP, TSLIG1, INPP4B, SPAG7, GSS, PPM1L, ARCN1, GPRIN3, KYAT3, SIN3B, UBA2, GBX2, KCTD18, EDN1, TOR4A, UFC1, GORASP2, FBXW8, B4GALNT1, MLEC, UBR2, GCNT1, EDA, RHOBTB1, TSPAN12, MYDGF, DKKL1, NEK1, FAM174B, TMEM167A, NCOA1, OPA3, ZNF438, TSHZ3, GJC1, ITGA5, IRAK1, CDKL5, ZNF143, ZCCHC9, KLHL23, SLC12A4, ADI1, EBPL, RPS3, ISOC2, CTCF, TMEM45A, HDAC4, NEFH, NCAM2, NFIB, RNF145, SH3KBP1, MGST3, CCDC80, RPL21, UBE2F, VSTM4, LMO7, ALG3, BTF3, JAK1, SRM, AAMDC, SSR3, SIGIRR, ACIN1, ZNF420, DSE, CASQ2, CDS2, MC1R, RASL12, ABHD10, DGCR2, EGR3, GLIPR1, CDH17, BMP6, SDAD1, TES, GALNT14, LMAN1, ZNF281, FSD1L, SLC1A4, NCK2, PKM, HAUS6, DACT3, SLIT2, RABGAP1, MPPED2, TCF3, PRIM2, GATAD1, SLITRK4, NTNG1, RAB3IL1, KCNJ6, COL6A3, KCNK12, CDK14, TMBIM1, CASP2, HIPK1, PKD1, EZR, ITGB1BP1, CDH11, IGFBP5, GOSR2, RMND5A, ERI3, SLC2A5, METRNL, KLHDC2, SLC16A3, SMG6, RNF130, NRARP, PYURF, TMEM248, RPL23, CD99L2, MEGF9, TMEM200C, CAND1, ZDHHC14, ANXA11, IGDCC4, MYO1D, ARMC5, ATP1B2, KCTD12, TRIM2, ZNFX1, SPSB1, ANXA2, NAP1L1, DGKI, TMEM263, MYOM2, ALCAM, SCARF2, LRRC32, TIMP2, PLXNA1, MRPL44, PJA1, DOCK1, GAS6

Column: 41467_2025_64447_MOESM13_ESM.xlsx-TCGA_TT-Unnamed_1
Genes (7): AGT, STEAP4, ALDH1A3, FGFBP2, ADH1B, MFAP5, ADAMTSL2

Column: 41467_2025_64447_MOESM13_ESM.xlsx-TCGA_TT-Unnamed_2
Genes (7): CREB3L1, FBLN5, AEBP1, ADH1B, CYSLTR2, KLRD1, SFRP2

Column: 41467_2025_64447_MOESM13_ESM.xlsx-TCGA_TT-Unnamed_3
Genes (7): COL4A4, KLRF1, SFRP4, NR2F1, POSTN, ASPN, CTHRC1

Column: 41467_2025_64447_MOESM13_ESM.xlsx-TCGA_TT-Unnamed_4
Genes (6): ISLR, OGN, FAP, MOXD1, THBS2, PARM1

Column: 41467_2025_64447_MOESM16_ESM.xlsx-Figure_1C-Figure_1C
Genes (50): SSUH2, SLC7A1, SELL, MKI67, CD79B, CD79A, SLC22A6, SSTR1, SLC18A2, MYH11, EPCAM, C1QA, CA9, IL7R, FCN1, DNASE1L3, TAGLN, PI16, FOXP3, MS4A1, SOST, MZB1, VWF, CD1C, FCGR3B, SIGLEC1, ACKR1, CD8A, CRHBP, FBLN2, DCN, GNLY, RGS5, KLRD1, BIRC5, GATA3, CSPG4, LUM, FCER1A, TK1, RTKN2, CD8B, KIT, CD300E, PLVAP, CD40LG, CHRDL1, MCM2, RSPO3, INHBB

Column: 41467_2025_64447_MOESM16_ESM.xlsx-Figure_3B-Figure_3B
Genes (62): IL33R, ACTA2, CTHRC1, TM4SF1, STAT1, TK1, SCARA5, RRAD, CENPF, POSTN, TMSB4X, GPC3, ACTG2, ISG15, IL33, FXYD6, CYGB, IFIT3, SUCNR1, CD248, FAP, ADH1B, AGT, CHRDL1, CFD, S100A4, CSRP1, C7, THBS2, SFRP2, CYSLTR2, MKI67, RERGL, STEAP4, RGS5, TOP2A, SFRP4, MYH11, PDLIM5, SFRP1, THY1, ASPM, GBP4, SPARC, FBLN5, AQP1, MFAP5, ARL4C, ABCC9, GATA3, ITM2C, NTRK3, IFI44L, COL4A1, PDGFRA, ITGA8, CD36, TIMP3, NTRK2, RGCC, FN1, TAGLN

Column: 41467_2025_64447_MOESM16_ESM.xlsx-Figure_4G-Figure_4G
Genes (470): SP1, TAF7, KLF16, PATZ1, STAT2, CREB1, ATF1, HES4, ZNF443, KLF5, ZNF708, FOXD1, ETV3, UBTF, ZNF614, ZNF787, MEIS2, RELA, TBP, ESR1, HOXA5, ZNF611, KMT2A, ATF3, ZNF263, TFDP1, MAFA, KLF15, NR2F1, KLF6, STAT6, HOXD8, HIC1, PRKAA2, SREBF1, EP300, TEAD4, ZNF10, CEBPD, AHR, HOXB5, ZNF35, ZNF814, MEIS1, ZNF250, HLF, FOXC1, NR2C2, TEF, FOXK1, TRIM28, TAF1, TFE3, HOXC5, JUND, MGA, REST, HES6, METTL14, HES1, ENO1, ARNT, MAFG, HOXA3, PSMD12, MITF, CREBL2, NFIC, IRF9, ZNF281, IKZF1, NCOR1, ZSCAN5A, POLD2, RBPJ, STAT3, BRCA1, IRX1, ZNF76, FOXO1, PRNP, SF1, MAFB, IRF8, DBP, SP4, ATF2, USF2, GATA5, NFYA, CEBPZ, TBX15, KLF12, ZNF563, ELF2, AHCTF1, PHF8, KLF3, ZNF524, CD59, ZNF778, ZNF597, HSF1, ATF6, ZRSR2, ZNF493, FOXK2, MECP2, NR1D2, BATF3, KLF13, GMEB2, BHLHE40, ZNF823, SETDB1, ZBTB40, ZNF791, HOXA10, FOXF2, TAGLN2, ELF4, RFX5, NFATC4, ZFX, HOXB7, RB1, RXRA, ZFY, NFE2L1, HOXB2, TP53, KDM5A, RBBP5, ZNF91, HEY1, BMAL1, NR3C1, PBX3, ZNF345, BCLAF1, TFCP2, THRB, NPDC1, GTF2A1, HIF1A, RFXAP, ELF1, FOXD2, CBFB, ERF, ZBTB47, PRRX1, XBP1, NFE2L2, THAP11, TCF4, ZNF585B, FOXJ2, ZNF254, GTF2IRD1, MNT, CEBPG, GATA3, BHLHE41, TFEB, NFYB, FOXO4, EGR3, ZNF766, YY1, MLX, SREBF2, FOXF1, SMAD3, ZBTB33, SMAD5, GLI1, MEIS3, RARA, ZSCAN12, ZNF358, POU2F1, ETV5, RFX2, ZNF615, ZNF236, OSR1, BCL6, TGIF2, SETBP1, SRF, TCF7L1, ZBTB7A, HDAC11, PPARA, EGR2, KLF8, ZNF354C, MAF1, CEBPB, E4F1, PAX8, ZNF77, ZNF445, HOXA9, HOXA6, ERG, GTF3C2, ZNF583, THAP1, HSF4, NFKB1, MSC, ZNF274, NR1H3, PGR, ZNF397, ZNF71, MYBL1, ZNF672, ZNF189, NR2C1, NR1H2, KDM4C, ELK3, KLF10, ZNF219, ETS2, BACH2, GMEB1, HDAC2, GLI3, TFAP2A, HBP1, MEF2A, SMARCC1, ZNF135, PBX1, ETV2, FOXJ3, SMAD1, KDM4B, RFX3, TCF21, GLI2, ZNF574, CUX1, ATF4, ZNF682, HOXA7, FOSB, GABPA, ZNF217, ZNF664, HOXA11, CREM, POU2F2, SOX18, PURA, SIX5, SOX12, NFIB, NFIX, ZNF595, VEZF1, TEAD1, CREB3, EMX2, E2F3, ZNF484, DDIT3, BHLHE22, ETV7, E2F6, NUP133, SOX9, HOXD9, TCF3, SMARCC2, MAZ, NR2F2, ZNF616, ZNF460, ZFP64, DNMT3A, IRF2, SP3, IRF3, TAF11, ZNF23, ELK4, KLF2, BBX, HIVEP2, KDM2B, POLE3, THRA, HOXD3, HOXC10, NFATC2, RFX1, ELK1, ZNF3, MSX1, CREB3L2, ZNF146, ESRRA, ZNF629, JUNB, EGR1, MTF1, SMAD4, ZNF687, ETV1, FOXN3, SMAD9, PKNOX1, FOXN2, MZF1, SOX4, MAF, TBPL1, HSF2, ARID3A, IRF1, ZNF407, RREB1, GLIS2, NFIL3, TFDP2, FLI1, ZNF260, ATF7, ETS1, ZNF362, BPTF, ZNF121, RUNX3, MYC, CLOCK, MEF2D, ETV6, KLF4, NFYC, FOS, RAD21, ZNF471, ZNF235, POU3F1, KLF11, JDP2, MAFK, TCF7, RELB, SP2, MAX, PPARD, STAT5A, HOXC9, ZNF554, SNAPC4, REL, NR2F6, HDAC1, DLX2, RFXANK, HOXB4, POLR2A, NFATC3, ZNF384, IRX3, FOXL1, KLF7, HTATIP2, PPARG, ZNF396, RARB, ZNF84, ZFP1, ODC1, PRDM1, FOXO3, HOXD10, SPATA6, ZNF267, CCNT2, HOXD11, ZSCAN20, CTCF, ZEB1, FOSL1, HOXC6, GSC, JUN, CNOT4, ZNF454, CREB3L1, SIN3A, FOXC2, HEYL, FOXO6, MAFF, IRX2, NFATC1, HES5, ZNF579, ZNF740, USF1, ZNF853, GATA6, ZNF234, SIRT6, TFAP4, ZFP82, SOX5, TBX2, SIX1, GATA2, RXRB, DHX36, HOXA1, TBX3, ZNF148, E2F4, ZBTB7B, PHF21A, NR1D1, GTF2B, ATF6B, TBX21, FOXP4, IRF7, POLR3A, TCF12, FOSL2, ABL1, HOXC11, GABPB1, MEF2C, NFKB2, SOX13, TEAD2, ZNF232, HEY2, TMEM33, NRF1, HINFP, VPS72, STAT1, MXD4, ZNF571, MXI1, HMGA1, BRF2, CHD2, ARID5B, ZNF143, ZNF526, TGIF1, RARG, BRF1, ZNF37A, MEF2B, TRAF4, BACH1, TCFL5, KLF9, ZNF836, ZBTB14, BCL3
